Source: Rummagene, which extracts columns of genes from supplementary tables. Genes are given as human symbols even where the study used another organism, and not in the table's order.

Genes (2133): REXO1, POLE, CPNE3, DUSP19, TRABD, OSGIN2, NCF2, MRPL37, EPSTI1, LRRC69, COA1, HNRNPC, TSLIG1, LENG8, WWOX, SLC12A7, NBPF9, SLC35B4, SMAP2, CRAMP1, TEP1, ZNF710, LSM3, CHD3, EOGT, ITGB2, AMDHD2, SZT2, MICA, COMT, TMEM263, GSDMB, INVS, CSGALNACT2, TBCK, FOXN2, NOSIP, MAN2B2, HGS, COX4I1, DTNBP1, EMC2, PARP12, KAT5, RFC4, PCTP, PRMT7, STK38L, RALGAPA1, NFYC, PCM1, ADCY3, ZNF107, METTL26, NSUN2, ATAD3A, VIRMA, PI4KB, MMS19, PREX1, ZFYVE26, PILRA, DIS3L, TYMP, ZNF195, ACP1, CLSTN3, ABCC1, KDM4C, TRIP10, FRMD4A, NME7, POLR3G, NOC2L, MAP4K5, NCOA2, PPFIA1, LYSMD3, ZNF761, WDR25, POLR1A, TP53I13, MRPL42, SERPINB8, ZNF774, ZFAND4, SYNE1, NAA25, ABHD3, ACP5, GTF3C2, APLP1, CD55, ZNF155, CDK11B, NUBP1, FAHD2A, ADAT1, SUSD3, CCDC7, SMARCA4, FYCO1, HLA-DOA, DSCC1, PPIG, PI4K2B, EIF3G, ZBTB18, NXPE3, MTIF3, TAOK1, SUCLG2, TNFRSF13B, LRRC4C, TRAPPC2L, AOPEP, VAV2, PPA2, DDX10, WRN, NUDT2, ENTPD6, CCDC112, ITFG2, NUMA1, HSPA14, HLA-B, GID8, AP2S1, NBPF26, ALKBH2, FAM24B, BACH1, TRIOBP, FIGNL1, DYNC2I2, TRMT61A, SLU7, NOCT, CEP290, UGT2B17, PHF21A, MEAK7, TCHP, GCH1, ATP6V0B, TCF25, POFUT3, SEC14L1, WASF1, PIMREG, SMAD5, ATAD5, ZNF658, ARMC6, KLK2, SYNJ2, RASA4B, IFIH1, RRP8, HLA-DQB1, PRELID3B, SWAP70, MTBP, C12orf42, ATAD3B, PAICS, NIPAL2, ACTR3B, STAMBP, NSUN5, MSH3, MED15, OSTC, RCCD1, EXOSC10, NRF1, DAPK2, FBXW7, PRPSAP2, CTU2, C2orf76, PSPH, NCAPG2, SHC3, STRADA, LIPE, CAPG, KIAA0040, ZNF211, ACSL3, RBMXL1, WDR4, ZNF496, C9orf78, GOSR1, PLEKHB2, ZNF519, TMEM65, NAA60, SGSM3, POLR2J3, ALS2, RPL17, ULK3, SPDYE2, SMARCAL1, LSS, MBTPS1, ASB3, IRF3, SH2B2, ZMPSTE24, ACD, FAM81A, HEATR5A, ZNFX1, CAMKMT, ING5, RGS13, NUDT14, H6PD, TAF1C, YIF1A, TRABD2A, TRAPPC3, GGACT, TMEM129, DDTL, SIDT1, PLCG2, PIGQ, TLR6, TMEM63C, CTC1, AP3S2, ICAM1, SETD1B, NPRL3, CPT1A, TUBA1A, MIOS, DYM, AIFM2, GTF2H2C, AVPI1, DCLRE1C, RIC8B, ZNF93, POLR2J2, IFI44, MS4A1, TSPAN17, C2CD3, NMD3, NPIPA3, UNC50, ZNG1E, SPG7, MSH5, TCL1B, UCHL3, WASHC5, NBN, TIFA, SNX20, R3HCC1L, UBR2, THUMPD3, CAMK2D, NEK3, ATP5MK, SHISA5, RPS2, ZNF302, ZNF69, OSGEP, ZBTB1, ITPR3, SETX, INTS1, ZNF419, PSMG4, RAD52, SSBP3, ST6GALNAC6, COX7A2, TFB1M, CEP89, BPGM, SMIM29, GIPR, POLR1E, BRD2, ITPA, CHMP1A, ZNF234, NAA38, TNFAIP2, RDM1, SMPD2, ERO1B, EIF2AK4, KLRG1, VRK3, IFI44L, TFG, ZNF320, POLD3, NT5E, CDAN1, SLC25A26, MCM3AP, ZNF577, PARP9, SETD4, MED23, LAMTOR4, ZNF518B, AKR1A1, RNASEH1, ERAP1, CTBS, KANK2, TMEM248, CDKL1, FLNB, TMEM128, TP73, DNAJC17, KIF6, KDM2B, TMOD3, MKKS, JMJD7-PLA2G4B, SLC52A2, TMEM167A, NME4, TRIP12, ZFYVE19, PRKD3, RBM45, DLGAP1, NME2, MRPL11, SLC30A5, LRPPRC, CCDC18, DPY19L2, PCNX2, SLC16A7, MPPE1, MCTP1, ZNF248, ERAP2, GOLGA8B, KIF3A, QSOX2, INTS8, WASHC3, NUPR2, ORMDL1, ERICH5, MRPL51, PSMC3IP, CARS1, L3HYPDH, FCRLA, ZBTB45, PARP15, ATOSA, APOM, LMBRD2, ZNF528, LPCAT1, C20orf96, XRCC2, C1QTNF12, TCIRG1, SLC38A1, FLVCR1, FAM120B, GALNT6, POC5, UBC, AP4B1, NPIPB5, SDR39U1, CYP4V2, RBM12, DDX39B, IGF2R, SYNRG, NBPF11, NOC4L, RNF185, SH3TC1, SEC22C, ZNF85, CEP63, RPAIN, IFNAR2, WDHD1, EIF3E, MIX23, CHI3L2, ECD, TMEM156, SPATA24, TBCA, ZNF397, DPP3, DDA1, PCNX4, ERV3-1, RBM19, IRAK4, STAP1, LYPLAL1, B4GALT7, SLC25A23, CCDC15, ABRACL, SEC16A, BBS1, MITD1, COG7, EXO1, CANX, CEP78, FDPS, PARP14, HIBCH, MRPL36, HLA-DRB5, CMPK2, STAU1, MRPL40, ASCC1, SLC38A9, OSBPL2, ZSWIM5, PLCB1, VPS37A, SLC2A3, ACER3, TLR1, SS18, XAB2, ASL, SRPK2, TMC6, RASGRP3, TTC32, NIPA2, MAPK12, RPS14, DRC8, MRPL3, TEDC2, RASSF3, PABPC1L, TMEM18, TAF6, PIGBOS1, JMJD8, OMA1, GFM2, SYPL1, IL21R, CCDC93, ZNF45, ATRN, HLA-A, ENPP2, SGO2, GCAT, MXRA7, POPDC2, SIGLEC14, RBCK1, SNX6, SRP54, MKNK2, LARS2, PACC1, CLCC1, ZNF718, DROSHA, BTN3A2, INTS4, IGHMBP2, TBC1D3G, RASSF4, ZNF599, ATXN2L, PWP2, ALKBH8, MVB12A, TTF2, H2BC15, MYBL2, CPNE1, FABP6, LILRB4, DOCK8, PARG, ARID2, PRPF6, CNN2, HLA-DPB1, RIDA, FOXN3, RUMY2, ANXA4, TTC12, ENDOG, ITGB3BP, HDAC10, EIF5, GPATCH4, TNFRSF10B, PGF, CAPN3, GTF2H2, FANCG, GMNN, FTCDNL1, MKNK1, ZNF888, ZNF780A, SLC3A2, STAU2, SLC36A1, MTFR2, HLA-DRB1, TULP4, MICAL1, SLC35F4, FKBP11, ASCC3, ALG11, PPIH, METTL2B, GBP1, KLHL22, NCF4, NBPF12, CENPU, NDC80, FBXO7, MRM2, FXYD6-FXYD2, PCGF3, FGL2, SPATS2L, GPR160, HLA-C, PKHD1L1, PKD2, DIP2B, LGMN, ADAR, LOC102723553, CEBPZOS, RGP1, STXBP4, ZNF701, USP10, NDUFA12, COG4, STARD5, FBXW8, RNF123, ITIH3, EFCAB11, CDC42, RASSF6, SMYD4, IL12RB1, DLAT, PIGX, USP45, RPS9, TNIP1, ARSB, EDEM3, ALDOA, CHMP3, CBR3, YAE1, DDX60L, NLRP11, ATG4B, EFCAB14, PTP4A3, CCDC137, ANKRD10, CDC34, TMBIM1, ATP5MC2, AFF1, DRAM2, MAP3K10, LSM14B, DAGLB, ATG14, SIGLEC10, SLC30A6, SURF1, POLR1B, PDZD8, LRRC61, ELP6, KIAA1549L, RFWD3, SPSB2, ZKSCAN1, MARCHF8, KMT5A, CELF1, SCAMP5, OPA1, DAPP1, FRRS1, NPIPB3, VASP, AEN, KLHL18, CD22, DTX2, PPP1R36, ATM, HERC2, NUP43, NDUFB1, UROS, CCL4, MROH1, TRIM65, EXOG, ANKRD26, TRPC4AP, THOC5, DDHD1, LYST, CABLES2, DGLUCY, ALG1L2, ETFA, OSER1, FBXW10B, IRF5, MAP3K8, LANCL1, ACAD9, CALML4, HSBP1, DDX31, ZNF410, HLA-DQB2, C1orf216, TRIM4, VOPP1, PTK2, ENTPD5, TUBB6, TP53BP1, ZNF749, NDUFAF6, SPG11, PASK, CFAP410, TMEM268, HPS1, TFIP11, KIF2C, MRPL55, RER1, MAN2C1, GBP3, FAM177A1, TLR10, CWF19L2, SKA1, TMEM242, FYB1, DMAC2, POFUT2, CAV2, XPNPEP3, SNAP47, FAS, PTGES3, OAS1, WAC, PREP, SH3YL1, HNRNPM, DPYSL4, ZNF799, UMPS, OPTN, AURKA, CD163L1, RANGAP1, ACSM3, ACVR1, ZNF18, KANSL2, DAPK1, MLYCD, FLYWCH1, ENTPD1, XAF1, PPP4R2, RABL2A, INTS10, PRORP, IL17RA, ARL14EP, YIPF1, AHCTF1, MLKL, MBD5, MRPL32, ARHGEF12, CDC16, SMC4, HINT1, ZCCHC4, PARP11, CNBP, MEF2A, MYRFL, FOSL1, PDPR, TMBIM4, SLC35B3, LGALS9, TARS2, HLA-DQA1, TMEM119, ZFYVE27, ZFAND1, SPRY1, RMI1, TET1, TOR1AIP1, EIF3B, UBE3B, COQ3, RTEL1, BTBD6, RETSAT, SPNS3, MRPS18C, SLC43A3, NAPRT, CD38, QRSL1, NT5C3B, UVSSA, ATP5PF, DHRS4L2, DENND6B, NDUFV3, COL19A1, CD72, CEP192, SRBD1, NCR3, CWC15, WASHC2A, MPHOSPH9, CCDC62, NTAQ1, TMED5, SIGLEC5, BOD1L1, RIBC2, TMEM131L, PFKL, HLA-G, CRELD2, GOLIM4, CLN8, ELP2, MAP2K3, EEF1E1, DBI, AGL, MRPS16, RNF32, GSKIP, FRYL, PPIL2, PIF1, CLEC4D, TCOF1, ADIPOR2, RAPGEF5, FAM32A, SFSWAP, PNPLA6, NENF, FCER2, TTL, ELMO1, ZNF678, SRA1, DPP7, TNK1, MTARC2, ZNF614, CLEC4C, CD164, PPARGC1B, IFT74, CENPM, SPATA45, RPE, MGRN1, IFNAR1, MZB1, CEP135, DYNC2I1, COX16, MON1B, PLXNB2, IFI27, IL4I1, CENPS-CORT, RPLP1, TDG, HAUS6, PANK1, TTC13, COX7A2L, TEC, ZNF468, TTC9C, WARS1, ZNF615, ARSA, POU2AF1, EMID1, AHNAK, ICE2, SIRAL2, ZNF568, RASA4, VNN2, UBAP2, INF2, MANBA, THADA, DECR2, METTL1, PTPRK, UBE2E2, CHEK1, FBXO21, EMSY, BCL2L11, ITPR2, H4C8, PRMT1, KHNYN, ZNF266, INPP5B, PLGLB1, LY6E, EHBP1L1, NSUN6, DENND3, TDP1, CCNY, GIMAP8, CD226, AP3D1, GUF1, ERCC6L2, ADA2, SYNPO2, L3MBTL3, TVP23A, TP53I3, PCMTD1, NME1, DCP2, SORD, ASPH, PRPF18, NOTCH2NLA, HAPLN3, MBNL1, MDFIC, DCPS, ARMH3, DDX51, EIF6, ZSCAN26, BPHL, ERCC4, ATP6V0A1, PSEN2, PSME3IP1, ZKSCAN4, RPN2, HIBADH, POLR1G, ZNF738, NPEPL1, APOBEC3D, ZNG1B, KDM5A, CAMTA2, HDAC3, SIPA1L3, MTMR14, TFDP1, FAN1, CAST, UPF3A, RBMS2, UBALD2, ARHGAP9, ME1, TRPM7, AGA, NGDN, COL4A3, CCDC57, CD82, ZC3H12D, CEP57, CTNNBL1, LOC124902694, SMCO2, TMEM120A, SDF4, SMPD4, MUTYH, NIN, TMEM14A, B3GALNT2, PAQR3, LILRA2, SAT2, COL5A2, LARP1B, TMEM218, CCDC125, FBH1, UPK3B, TLE5, FPGS, BRWD1, TMEM68, FAM167A, MRPL44, IFI6, ZNF585A, NMRAL1, BRCA1, DOCK10, RPS6KA4, SYNE3, ZBP1, MPRIP, CCL28, SLC26A6, SSH2, NFATC1, MYO15B, ADGRE5, TIMM44, C4B, RRP15, CASP7, TIMM10, C1orf54, RNF8, UBE2L6, ZNF589, IRAK1BP1, INPP1, SLC68A1, TAP2, NLE1, LOC102724159, ABCC5, TNIP2, SLC35F5, CYP2D7, RTTN, TUBGCP5, TUBA1B, HMGN4, TET3, SIN3B, ZNF286A, SELENOS, IL15RA, TMCO6, INTS14, SMCHD1, KTN1, DGKQ, TELO2, PSD4, NDUFA10, EIF3C, NUDCD2, SFXN4, ANXA6, SFI1, SNX4, NBPF14, ZNF493, POLD2, DMXL1, MREG, POGLUT1, MTRR, SIRAL1, SYCP2L, PCYT1A, MAST3, NEMP2, AKIP1, CNTRL, CTBP1, RRP7A, PRKCD, PMS1, XRCC3, ZNF274, TUT7, CCL3L3, ENPP6, JAK2, EHBP1, DUSP16, GGA3, RBM25, EEF1A1, FARS2, TTC23, SCGB2B2, SCD5, SETDB2, FN3KRP, OSCP1, GOLGA8A, STING1, SLC12A8, SUB1, RARS2, CALM1, CLK4, PPP2R2D, ZNF780B, AKAP13, SLFN12L, ST6GAL1, FUCA2, OAS3, FXYD2, ATG4C, FAH, BOLA2, YME1L1, LGALS8, AGAP6, CCZ1B, OR5H6, UBTF, STARD3NL, MED6, TBC1D7, INO80B, TMEM17, TRAF3IP3, SULT1A1, TOMM7, PRKAR1B, TLK1, P2RX7, URB2, TRAF1, ACSF3, CRTC3, LZIC, CALCOCO2, NUDT1, FOCAD, SMARCA2, ZNF283, YBEY, KIAA0586, GPCPD1, KYNU, BLK, CCDC107, NDUFV1, PSMB8, MCAT, GCNT1, ARCN1, HLA-DQB3, IKZF1, ZDHHC8, EPM2AIP1, APOBEC3F, HLA-E, STK38, VPS9D1, GPANK1, TM9SF3, ENOSF1, ZNF510, ZNF512B, LANCL2, NPL, FAM135A, PPDPF, SLC29A1, SUPT3H, WASHC1, TBC1D1, ACTMAP, TYW3, FBRSL1, UCHL1, MR1, HAGH, GSDME, C2orf92, HEBP2, ENDOV, BNIP2, ZNG1A, ST20-MTHFS, MIS12, ZNF318, CCL3, GARS1, LDHC, TPGS2, MRPL30, DOP1A, AGAP4, MYO1G, ALG1, MINK1, ZNF595, MGLL, SUPT5H, UBR1, PAM, TESPA1, CAPN15, ANKRD36, ZNG1F, PTK2B, MRPL18, SNX11, CRADD, SLC16A9, MTHFR, ZNF429, ZSCAN21, HDLBP, HELZ2, DCTD, LRRC37A2, CCDC73, ZGRF1, MMAB, FAM120AOS, MEF2D, PCED1A, CPAP, C1orf174, DBF4, PKIA, OSTF1, SHMT1, TPRA1, LY75, ZNF20, NAB1, MAP2K2, NPIPB13, CDCA4, DEFB124, PUS3, EEF1D, PGS1, GRAMD2B, AHI1, DCLRE1B, ZMYND8, BET1L, DCAF4, IGFLR1, CCDC163, METTL13, GANC, ZNF438, COA8, ZNF28, GDAP2, PMPCA, RPGRIP1L, SEC31B, SIN3A, OR2T2, RBM23, DENND2B, WIPI1, TPCN2, CRYBB2, BORCS8-MEF2B, CAP1, DCUN1D4, MTMR2, SLC35A3, NUB1, ECHDC3, ARAP1, PYROXD1, ZNF529, HADHB, ABCF2, MDC1, ANO9, CHCHD10, DLG1, TXNDC16, TNIK, HNRNPK, UBP1, RUNX3, CHKB, TRIM66, TXNDC11, MTRF1L, SUSD6, PDLIM5, MDGA1, STK33, CENPN, SPATA20, ZNF717, STX2, CRIP3, LINS1, SLC24A1, TTC39C, RNF149, MFSD6, IPO8, BIRC5, RPL41, EFCAB13, RHEBL1, IFI27L1, NUDT13, LARP4, ELP3, LRR1, RPL8, PPP2R5E, IFT140, ERGIC3, IKZF5, HMGCR, ARL16, ZDHHC6, GBP4, PAK1, PAPSS1, ZBTB43, RGL1, XRRA1, TENM2, MIDEAS, ZNF223, SEC23IP, DPY19L3, DR1, RLN1, PHTF1, LTBP4, YWHAZ, MIA2, TTC39B, PATJ, BROX, CYFIP2, ZNF623, RNPS1, RSU1, TNFRSF1A, MAP3K14, ZNF383, PPAN, STX8, FAM53A, USP37, NINL, MTERF3, IP6K2, PHLDB3, TSTD2, IL18R1, GPR108, EXOSC9, MLST8, TIMELESS, LCMT1, SIK3, CYRIB, LITAF, CPNE5, TM2D2, SNX5, VASH2, CCDC159, ANAPC10, NUP42, SMAP1, JAG1, SERGEF, SH3BP5, MAPKAPK2, ZNF587, TIMM23, HMSD, TMC8, SEC24D, ANAPC13, IQCH, ZNF30, CASP3, SGMS1, SNRPB2, CLOCK, DIMT1, AP1G2, GPR135, DHRS4, METTL27, TSFM, ZNF880, UHRF1, WDR11, ZNF875, SERPINB9, MYO18A, NME1-NME2, FRA10AC1, RNH1, CCDC91, PFKP, SNX25, ARIH2, ESYT2, UBR3, HDHD5, RAD51D, ANK2, COMMD7, ATF6, LRP8, ADGRE2, DCXR, NDUFAF7, SEC61G, SWT1, CR1L, RRBP1, RPL3, PDCD2, NDUFA3, CCND2, CCDC50, VWA8, MKI67, THBS3, DTYMK, PRR5L, ZNF480, FAM114A2, NPIPA9, GTF3A, PBRM1, MX1, STPG1, SLC9A8, SNX19, C5orf22, SEPSECS, PTER, RHOH, CDKAL1, PCNT, ULK4, CPNE7, CACNA1A, RHBDF2, ILDR1, ARHGEF2, ITM2C, EIF3M, TRIM26, HERC4, TRIM5, MRE11, NFKB1, MRPL43, TTC38, M6PR, RNF6, DZANK1, NOP16, GFPT1, CD200, TRAF3IP2, NNT, LRRC23, COMMD5, MFN1, NCALD, PMM2, ZNHIT6, DDX59, DPM2, CAPN10, TIMMDC1, FAM86B2, NT5DC2, ZSWIM7, ASNS, IFRD1, ZNF737, SCAMP3, TCF19, CHPF2, ZNF567, STRBP, ACVR1B, CASP14, PPP1R13B, MYO19, SNX14, FANCD2, ITGB7, MT1G, RAD54B, TTYH1, POP5, NCKAP1, CFDP1, MMP24OS, SLC45A3, ERN1, GSAP, ERCC5, RSPH1, PHB1, GNAS, BTN3A3, STYXL1, VPS50, RBIS, STK4, AFF4, ERICH1, HSPBAP1, IRAG2, CLDN15, GMIP, CIZ1, CCZ1, SRRM1, RPP38, RPLP0, XNDC1N, SPDL1, ORAI2, ADPRH, AMACR, TMEM87B, ETFRF1, DNASE1, ZC2HC1A, DNMT1, RDH13, MZT2B, TMEM140, TAMM41, PPP3CC, EMC10, HMMR, ZNF180, CD40, CDC7, HLA-F, PHF11, USF1, ERLEC1, MST1, SELENOO, SEPTIN2, VAMP5, NQO2, RBSN, AACS, TEFM, NDUFS5, C11orf21, IL12RB2, MRPS31, ODF2L, FAM111A, ABCD4, PCSK7, FKTN, TRAPPC11, IRF4, CMC2, DDX56, LSM6, CLNK, PREB, ELP1, ACYP2, MTA3, ADCY7, MTG2, CTSH, MICB, SCLY, DIDO1, CENPP, SERINC4, TNKS2, GLDC, ERMAP, PIK3CD, D2HGDH, PRPSAP1, ARHGEF35, VCF1, MECR, CLYBL, TEX9, CTPS1, SOAT1, NAE1, FECH, TMEM175, SRP14, DPH3, JADE2, LIAT1, TMEM116, ARFGAP3, UGT2B15, UTP6, ARFGAP2, HLA-DQA2, IPO4, ST7L, PNKP, GTF2H1, MRPS6, FGD2, NMRK1, GGA1, ZNF544, STYX, CPNE8, GARNL3, RLN2, GSTM2, TFEC, SLC25A32, MAPDA, SEPTIN7, MTFP1, PROSER3, PRKCZ, ANKRD36B, TTC3, MFSD12, RAP1A, FCGR2A, SYMPK, XPC, SNX16, ERMARD, CAPN2, UGDH, BDP1, ACTR3C, HMCES, RIC3, CATSPER2, GNL2, DPH6, MIA3, BTN2A2, U2AF1L4, RORA, XRCC4, STX16, IMMP2L, ATP5IF1, CDK5RAP1, NIPSNAP3B, ARPC1B, REV3L, BCS1L, CDK11A, CS, TRIM38, PMF1-BGLAP, LRRFIP2, ZNF146, HLA-DPA1, CANT1, BMP8B, MTERF4, NADSYN1, BLM, NLRC5, RHOT1, S1PR1, PGAP1, ACSL5, WWP1, PRKRA, LYSMD4, ACCS, QTRT2, NBPF19, C1GALT1, PDXDC1, MRPL21, SLFN13, NTPCR, POM121, PNPO, TSC2, FBXO6, YWHAH, DNPEP, COG3, NOD1, TUBGCP2, ADAM8, SENP2, ACSS1, LMF2, HEATR3, PCK2, ABHD11, KLHL5, OGFOD3, CPT1B, MAP4K1, CARD11, FCRL5, GPALPP1, GIPC1, UQCC6, TMEM106C, CFAP91, ZNF600, MIIP, TTK, LYRM4, CD59, IQCB1, ZNG1C, POLR1D, FCGBP, B3GAT3, ACBD6, SP110, BACC1, LHFPL2, GPBP1, SLC19A1, SMG5, ALG8, NOMO1, FANCI, BRCA2, CAMTA1, TAPBPL, PTPN9, RABGGTA, TONSL, GATC, ECI2, AFTPH, IMPA1, ANKRD28, TMPO, CCDC9, COX14, EXO5, CYB5R2, EI24, MILR1, METAP1, TSGA10, USP40, NBPF8, CDKN1A, COX19, ZNF91, SLC37A2, CLDND1, APIP, E2F5, JOSD1, PPIP5K1, GOLGA6L9, CEP131, GLCCI1, PDCD11, CHTF18, FKRP, PATL2, PEX1, DYRK4, ALDH3A2, FBXO42, NUP50, SMUG1, MADD, RNF181, HIVEP3, POLE4, ZNF333, B4GALT4, ALMS1, DNAH1, GTF3C6, C15orf40, PEX10, GSTM4, PRC1, BLNK, CHURC1-FNTB, TRIM2, GNPTAB, RECQL4, DENND4B, GNPNAT1, VARS2, MTHFSD, RNF213, ATP6V0E2, WDR91, KHK, CEP128, ANKRD36C, SIVA1, DMXL2, LNX1, AIMP2, ARHGAP31, SLC2A8, RABEP1, CYB5R5, TAF8, ICAM3, TMEM43, USP14, CRELD1, COPS3, GIT2, APOBEC3H, EIF4ENIF1, CLCN2, MUC1, MS4A7, FCGR2C, CUEDC2, CCNI2, PLEKHA7, SLC39A11, KCP, SNTB1, NPIPA5, HACD4, WDFY2, TES, TENT2, NDUFAF4, KIF24, INO80E, FAM194C, MROH8, RYK, PPP6R2, SLC39A1, SEC11C, TBC1D10C, LIMD1, KMT2C, GNB2, DUSP18, HERPUD2, NPHP3, STEAP3, GGCT, PARPBP, VAMP1, TUBGCP6, SAXO6, ZNF79, EFEMP2, TBC1D24, DCTN2, TRIM21, COX10, AXIN1, DEMA1, CSTPP1, CCHCR1, GFM1, IL15, SPC25, OTUD6B, SMC2, DELE1, TCAF2, VRK1, CDC25C, RMDN1, STAG3, EXOSC3, GMPR2, EZH2, RMDN3, ALOX5, AKNA, ZNF559-ZNF177, MRPL52, TBC1D31, ZNF546, HSD17B12, PALS1, ITGAV, NAAA, ZNF331, SLC35E2B, NPHP4, FANCA, DDX11, RIPOR1, AP1B1, HLA-DOB, MGME1, CLEC2D, ZNF791, ZNF138, GPSM3, SLFN12, HIKESHI, PEPD, SYNE2, CLP1, ATP13A3, MRPS10, OIP5, PGM2, CCDC134, ELP5, DHX35, NDUFAF8, PRR7, RHOT2, UEVLD, BCL2A1, CNDP2, SNIP1, OCIAD2, CDCA7L, HEMK1, SLC6A4, DOK3, HAAO, MTHFD2, ZFAT, EPC2, FAM221A, HEG1, ZNF232, FANCL, MGST2, CHCHD5, PDE1B, ANKLE2, ELK4, SLC39A13, USP46, PGGHG, SIRPA, SYNJ2BP-COX16, SFXN2, HPS4, TVP23C, COPG2, CDC23, CD37, GAS2, FCGR2B, TP53BP2, ACACA, DGUOK, CR1, ITGA7, PRIM2, ABCA3, SLC18B1, TCF3, COQ9, CFAP119, BAG6, KLHDC4, TMEM44, DNASE1L3, PTBP2, NIT1, ARL6IP4, ZNF506, RGS5, PLA1A, SETD9, TCTN3, CASP8, ATP5MC1, DOT1L, COX15, SCIMP, OSBPL3, NUP88, GNL3, IFT122, IKBKE, ZFP57, URB1, MCOLN2, WIPF1, PILRB, LMO4, KYAT3, TBXAS1, FRMD8, TRIM37, TYW1B, RSPRY1, ACADS, ATP8A1, CHLSN, DENND2D, DEPDC5, UQCRC2, NBR1, LAMC1, MAN1B1, DPEP2, SCFD2, PTCH1, NPHP1, NOM1, CHODL, PARP2, BAX, ZNF141, NBPF10, CAPZA1, LASP1, SLC7A7, AGO3, TTC19, ZDHHC4, TRAFD1, HDAC4, KRI1, RAB5C, TMEM200A, SRP9, TBC1D17, DNAH8, HSBP1L1, NT5C2, ATP11A, PSMD13, CCDC32, COX6C, MCTP2, C19orf47, NOL10, ZNF793, ATXN3, SARS2, THEM4, TNFAIP8, MELTF, TAPBP, SFT2D1, SNX10, CRACR2B, ZNF33A, NCOA6, CMA1, CCDC14, CERS5, TOP2B, SPART, CCDC138, CENPC, RASSF2, LST1, TBC1D20, PSMA4, HFE, CCDC66, SUN1, MRPS34, SNRNP40, OS9, GOSR2, LIG1, C5orf34, THEMIS2, WASHC2C, UGGT2, SPATA33, CFAP44, CTNNB1, CEACAM21, MMD, OR2G6, PIGG, TENT4A, C11orf24, LRRC27, UBE2F, SMYD3, UQCRQ, PIGU, TXNRD1, LPAR6, FASTKD3, EBAG9, CENPQ, MGAT1, ANTKMT, C4orf33, TECPR2, ZC3H13, SP140, SIRT5, SYNGR2, CEP20, PPIE, ZNF490, BIVM, SLC9A3, ATF5, CARD8, PRKRIP1, UNC13D, TEX14, FOXK2, STARD4, GATD3, NPIPA1, TMUB2, RRM2, CCDC6, CEP152, LTAP1, PAAF1, LILRB1, CARD9, POLR1H, NT5C3A, ZRANB3, EEF1AKMT2, ZNF707, CIB1, YWHAB, BPTF, TFPT, ZNF805, GSTM1, CLHC1, NCOR2, PPIP5K2, SUMF2, GLYCTK, IFT57, ISOC2, CACUL1, AKAP10, DGAT2, STARD9, TAF9, CDC26, RNF157, UQCC2, POLR2I, LIPT1, C5AR1, IFI35, ATP5PD, ANAPC7, STARD7, DST, ZNF391
Column: mmc8.xlsx-DataS7a-Unnamed_1

Genes (1596): EIF2AK1, WDR27, RMDN1, CYLD, RASSF4, ARID3B, MTOR, TMEM106C, CD22, ACSF3, ARAP1, TMBIM1, HNRNPUL2, PKHD1L1, FAM216A, TENT4A, WDR81, MLST8, SPATS2L, ZNF234, AFF4, CD274, ZDHHC4, RPP40, TUBB, MED23, NAXD, SUSD1, GAS2, SETD4, FARP2, COL19A1, SCFD2, TNF, MRPL51, LRRFIP2, PYCR3, STYXL1, SNRPB2, TIMM44, LIN52, FAM120B, EIF3E, LARP4, H3-3A, ZNF600, AUP1, WDR26, RFC4, USP6NL, NME1, MRPL21, MTRF1L, G3BP2, HP1BP3, AICDA, AP3S2, PPP2R3C, PWP2, TIFA, ARL14EP, PARP14, ANKRD13A, PARP15, SLC7A11, CYB5A, PLEK, SKIC2, AP1M1, GALC, ERLEC1, PIGQ, ABLIM1, ZNF317, LUC7L2, TMC8, CD38, HLA-DQB1, PSMD14, NAE1, MGME1, MAN1A1, NCOR2, HADHB, ATP5PF, ARHGAP27, ZNF79, METTL15, SLC39A3, MCTP2, IFI6, QRSL1, SRBD1, SLC22A5, ZNF737, TMEM18, EIF3M, MFN1, PWP1, WDR41, TEP1, TRIM26, ZNF195, ATP6V1B2, CEP128, ACTR10, GGCT, LSP1, PPWD1, TOR3A, ATP6V0A1, UHRF1, PTCD3, UFSP2, PPFIBP1, CAMTA1, SSR3, EIF6, ANKRD44, PIGN, EXOG, CTNNBL1, ZNF225, NOL6, TACC3, FKBP5, FIRRM, MRPS16, SRP9, WDFY2, PI4K2B, PGS1, YME1L1, CASP3, PRC1, PCYOX1, YWHAB, PBK, METTL3, WASHC2C, GSDMD, ZNF211, EMID1, PRP4K, FCGR2C, ORAI2, METTL2B, STAP1, CDKAL1, MX1, PANX1, DNAJA2, RBM18, OASL, CCDC9, DENND2D, TMEM106B, POP4, LAMP1, HDDC2, SMCHD1, SLC37A1, GSS, BICD1, KIAA0040, SNRNP25, C1QBP, PAPOLG, MED8, PRKAR1A, FNBP4, TUBGCP3, RABEP1, MEF2A, SP140, LYPLAL1, ASL, ATP1B3, SHMT1, FAM76B, TMEM33, FAM24B, ZNHIT6, SLC68A1, ECPAS, CD226, TMEM167B, TGS1, RFTN1, MPPE1, SNX19, POU2AF1, WDR91, NIPSNAP3A, ZNF484, DDOST, EIF3B, MRPL19, CBX5, LMBR1, SNX14, IQCB1, TNFRSF1A, COPE, TFCP2, USP39, RUBCN, THEM4, LGMN, RFWD3, RALGAPA1, EIF4ENIF1, MAT2B, TIMM10B, POLR2J3, RNF185, BTN3A3, MYBL2, ARHGAP19, SLC38A1, AURKA, ZBTB41, PRELID1, FASTKD4, TRIM69, CDC42, LEMD3, RNF123, IGF2R, PPA1, PDCD6, SWAP70, GPHN, ZNG1B, WSB1, ANKLE2, EDRF1, OAS1, PRPF6, PMF1, KTN1, DDHD1, CCDC32, ST6GAL1, EIF3G, CD80, HAUS6, CIAO3, MAPKAPK3, LCMT1, SRGN, RRAGD, SLC43A3, NDUFV1, IL19, SYNGR2, CHAF1B, EHMT1, RNF114, TYK2, TRABD, ADAM8, CCDC34, ZNF528, GMNN, STOM, FLYWCH1, PRKAR1B, ALG8, RASSF2, DDX27, BTN2A2, SCP2, FECH, CBLB, UIMC1, RAB6A, CEP44, AKR1A1, MRM2, CRELD2, MRPS21, CHLSN, SLC17A9, GTF2H2, NARS2, RARA, PYROXD1, UBE2L6, XPNPEP3, JADE2, GBP3, RNH1, ZNF266, CCDC14, HSF1, AHRR, WDR55, C9orf78, RPS6KC1, PGGT1B, MOV10, CHMP6, COP1, HUS1, PLEKHG2, FOXJ3, TRIP6, ADGRE1, CLEC2D, POLR2D, SUMF2, SLFN13, MYO1G, IFI44, ZSCAN21, CDC42SE2, NMT1, RNF7, ITGB7, DTWD1, SSR1, LRRK2, FAM221A, PTER, PSD4, GNL3, PPP6R2, AP5Z1, PARP10, EFCAB7, L3HYPDH, ITPRIP, AKIRIN2, GCC2, TBCK, LNX2, IFRD1, TOP2B, FBXO5, SUSD3, HNRNPA3, NUP98, STAT6, USP16, CPNE8, OXA1L, HDAC3, DIS3L, AP4B1, DLGAP5, ASRGL1, CEP152, ELMO2, USP3, MIOS, PPP1R16B, VMA12, SNAP29, B4GALT7, TMEM248, OAS3, SNX11, ZFAND1, SLU7, TTC23, OGFOD3, NUP153, ARHGEF7, RPGRIP1L, PSMD13, SDHA, CPNE3, PSEN2, TMEM50A, CTPS1, MRPS6, LITAF, TRAF4, SREK1, INF2, LYSMD3, FCGR2B, TFRC, IFI16, PTK2B, ARMC7, TRPC4AP, POC5, ZC3H13, TMBIM6, MFN2, DDX39B, LEO1, ARFGAP2, URB1, CRLS1, HEMK1, TAOK2, PPM1K, SOD1, MCTP1, WDR11, MATCAP1, SDR39U1, HIF1A, EXOC3, ZFAND4, TAF9, SAT2, KIF2C, COPS3, PHTF2, MRPL43, OAS2, MPZL3, MTIF2, PLD1, SNX4, USP33, TNFSF10, TXNRD2, WIPI1, GZF1, FAM111A, DEDD, TMEM141, GDI2, TRAFD1, NLE1, STX2, LSM1, TSPAN12, CYRIB, POP5, ATAD3B, VKORC1L1, FERMT3, NCLN, SERPINB9, PARP2, DMAC2, ZNF273, OGA, MMUT, MTFR2, TMEM154, TMEM63B, NCAPG, NIPAL2, CHAF1A, SPATA20, CDC7, TAF1A, PGAM5, PAK1, TCERG1, HADHA, SYS1, ANKRD28, RBM17, CAMTA2, FASTKD3, DPM2, PPIL2, OS9, TMED5, NUDT12, HELZ2, PRTFDC1, MYO1B, LRRC8C, POLE, SLC3A2, TLCD3A, MFSD1, SETD9, ADGRG5, LARS1, SFT2D1, TMEM43, REV1, CEP95, GPALPP1, HACD2, IFIT5, ARPC2, CWF19L2, TMEM267, LRRFIP1, HLA-DQA1, KIAA0513, NUP42, TMEM263, IPO11, CHEK1, XPC, ZNF605, RBM48, SCRN3, UEVLD, MTRR, SPCS2, GFM2, EOGT, TCF19, KANSL2, LIG1, POLD2, DHX58, KYNU, PTTG1IP, SEMA7A, R3HCC1L, EIF2AK4, MCAT, HLA-DRB1, TCIRG1, PPP6R3, ERGIC3, FAS, INPP1, C11orf24, XRCC3, TBC1D1, RPL8, DBF4B, TBCD, MAPRE2, MTHFD2, ANKIB1, SP140L, DCAF1, SRP14, ANXA4, LY75, HLA-C, NEK6, PAWR, CCDC88C, TBC1D14, HNF4G, DDT, HMGCR, WARS2, FN3KRP, MALT1, CCDC50, GNPNAT1, SLC35A1, CD82, IFNAR1, PMAIP1, CHEK2, MAIP1, SLC7A6, CAND1, RASSF3, LZIC, TFIP11, NOB1, CNN2, ZNF761, WASHC2A, NCF2, COG4, KDELR2, DIDO1, NCF4, MED16, RHBDF2, KLHL26, GATAD2A, OPA1, SAP30BP, AACS, TRIP12, BMP8B, PTPMT1, DOK3, NADSYN1, ZNF215, LINS1, CSGALNACT2, CD40, NCAPD2, ANAPC16, DUSP16, SORD, TNFRSF13B, RGL1, ALDOC, INTS14, CDK5RAP2, MON1B, ETFA, BCS1L, TTC17, H6PD, APOBEC3B, TBC1D7, SYNE3, STXBP4, ZNF180, SNRNP40, TENT2, SIDT1, ERGIC1, CCDC88B, SLC9D1, CD320, IL17RB, GAPVD1, ALDH16A1, PTAR1, MZB1, CEBPZOS, MRPL18, USP22, UTS2, PRPSAP2, CLCN7, ASB1, CFAP54, STK17A, GINS1, PHF5A, GPN1, TIMM23, MLX, HLA-F, UBE2J1, LIMD1, PDCD2, ZCCHC4, CCM2, PASK, IL21R, STARD7, SCFD1, PCNX4, QTRT2, BUD23, GCLM, STX7, HLA-B, BTN2A1, MED24, FUBP3, OR2T2, STAU1, SNUPN, AIRIM, DRAM1, NSUN4, ICAM3, IL12RB1, RBFA, SLAIN2, SCAMP5, STK33, SLC25A22, ATP6V0E2, PPP1R15A, MRPL50, PSMC6, SLC39A1, PEF1, CISD2, PRPSAP1, ALAD, TMEM128, FOXN2, DGAT2, FAH, TAF6, THUMPD3, NAPRT, ZNF254, GTF2A2, FASN, ARHGAP9, GSKIP, VPS37A, SLC25A44, GGA2, TMEM200A, SMAP2, CLIP4, PEX14, LARS2, PLAC8, SLC71A2, PARL, VRK3, CAP1, PITPNB, NDUFS1, SPIB, SLC35F2, COA1, PNP, PPP2R5E, USP10, CYBC1, EXO5, RNF34, USPL1, CCDC97, ZNF444, MDH2, VNN2, KNTC1, DTX3L, ZNF518B, GIT2, ELP5, ISOC2, FKRP, LY6E, DR1, SLC39A13, AGL, NT5C2, TBC1D31, TSPAN17, CEP55, STARD3NL, UNC50, TXNDC11, ST7L, MRPS15, MAP4K1, THADA, METTL17, SEPTIN9, TRIB3, KDM4C, FKBP1A, HLTF, MCOLN2, HAGH, KYAT3, WASHC5, LSM8, ZNF718, CSTF2T, HDHD2, C2CD2, TES, DPH3, ZMPSTE24, ABHD3, SAMD9, CMPK1, TOR1AIP1, GPS1, GFM1, GATB, CD58, MRPL3, CDCA4, ACP1, GID8, MARCHF5, PCGF3, EIF2AK3, MIGA1, SRRD, ST6GALNAC6, DOCK2, RIOX2, CENPS, RBCK1, HMGN4, LRPAP1, PRMT2, SCAMP1, HDHD5, IARS1, CTNNB1, STX16, SECISBP2, LARP1B, RPLP0, POLR3A, DELE1, RBIS, MTMR2, QTGAL, RCOR3, P4HB, CRYZ, TRIM4, SPIN1, SRPK2, ATP6V0A2, CDK11B, KIF2A, ADAT2, NPRL3, GOLGA7, WDR90, SPIDR, CCDC18, KRR1, SMARCE1, CARD8, POLRMT, IFIH1, SRPRB, ZFP91, ARHGEF18, FLVCR1, SCYL3, DHCR7, YTHDC2, ITM2C, POLR1A, RMI1, PCM1, NPC1, SRI, VPS35L, SERPINB8, FIGNL1, PCK2, ZFAT, ABCC4, NDUFA10, MSH6, PCYT1A, SPPL2A, RBM23, TESPA1, DCTN1, TBC1D4, EIF4G2, MCM3, INPP5D, WDR4, HLA-DOA, TIMELESS, PTPN4, NREP, LPCAT1, PMS1, PARPBP, ZNFX1, PECAM1, ARPP19, ZMYM4, HERPUD2, MICB, GPR107, MLH3, CPSF1, PGAP3, CIAO1, ANAPC13, MRPL44, TCHP, SUPT5H, GOLGA8B, DAG1, SLC37A2, SGSM3, ZNF410, RNF26, FGL2, HEATR1, GATD3, EMC1, SLC35A5, DYRK4, DHRS1, FTSJ3, SPTBN1, MRE11, LIME1, PPP1R7, RANBP6, PARP4, DESI2, DCLRE1B, HMCES, GCNT1, ERO1B, CAST, ERVK3-1, SENP1, GBP1, EFCAB11, PTGES3, HLA-DPB1, DGCR2, PSMB9, MTDH, EEF1AKMT2, SELENOH, PPHLN1, TAP2, SETX, EIF3H, NSF, CD55, ARMH3, NOD1, MPHOSPH9, IL15RA, TRIM38, METTL13, SH2B1, FPGS, PRKRIP1, DMAP1, SGO2, CWC25, GBP4, TPRA1, NRROS, SUSD6, CSDE1, SUPT20H, SERPINB1, ZNF623, CENPQ, CCDC91, QSOX2, NPLOC4, PML, BKGD, SLC25A3, SEC16A, BNIP2, RANGAP1, SAMM50, DRAM2, SAYSD1, TMA16, EIF2A, VPS13B, TRIM37, SUCLG2, TYW3, GNPAT, INTS7, KCTD18, PHTF1, ITGA4, CHMP4A, WDFY1, SIGLEC14, ZDHHC21, PPIF, RPL17, DARS1, MSTO1, SYNRG, AGPAT5, RASA4, YIF1A, NLRC5, ENTPD1, INSIG1, MINK1, UQCRQ, CDK11A, ZNF17, KANK1, RRP1, ACTR8, COG7, ARPC5L, RRP8, ARFGAP3, PSMA4, SNRPG, RBM19, RAD52, MRPL11, ZNF567, DDX18, ZNF480, ZNF391, EXOSC9, FNBP1, PARP12, NUP50, TMX4, VAC14, SQSTM1, POLK, DENND1A, CCNL1, HLA-DOB, SLC26A6, TYW1B, C12orf43, FDPS, CNOT2, MRS2, SAMHD1, CPT1B, REEP5, MAP2K6, GEN1, C17orf75, BRD2, ZNF84, TFAM, ATF6, VAV1, MCCC1, ZMYND11, INO80E, MKI67, MICAL1, UMAD1, CTNNA1, KIAA1671, SNRNP48, HDLBP, GFOD1, CCSER2, EID1, SUPT4H1, RNF8, EXO1, GNGT2, PRDM15, AKAP13, MRPL42, CYBA, ELP3, TRIM66, NUP88, ECD, RALGDS, NUP107, METAP1, TCF25, ATG4B, CCDC69, ZNF141, IPO4, AKIRIN1, TUT7, CLPTM1, GMIP, AP2M1, SCO1, UQCRC2, NUB1, TMX3, STAU2, PDXDC1, CCND2, CHI3L2, KCNMB1, UGDH, SIVA1, ZNF589, ACADVL, OPA3, SEC22C, CAMK2D, ZDHHC7, CIITA, USP8, SCAMP3, DDX60L, BAZ1B, DCP2, UTP6, HBS1L, PCMT1, NTPCR, ADAT1, LRRC27, GRSF1, PPP3CC, GET1, CEP57L1, TPST2, EXOSC6, FRMD8, ZC3HAV1, FTO, AIMP1, PGBD2, ORMDL1, CHURC1, CRY2, RAP1GDS1, ZC3H12D, SIRAL1, RASSF5, DDX10, CDCA2, ELL2, ABCF3, KDM2B, CAV2, ZNF18, PAQR8, UBE2L3, RIC8A, RASGRP3, BOLA2-SMG1P6, U2AF2, BCL2L14, NETO2, STK4, LTA4H, VPS53, MGAT1, DAPK1, SLF1, PPP1R2, ITPA, ZNF93, XPR1, STING1, THOC1, ADPRH, HLA-E, RNPS1, RHOH, CENPH, MTG2, ADIPOR2, SF3B2, ALKBH8, RAD23B, TRIM22, FYCO1, DNPEP, PLA1A, YWHAG, EPHX2, GXYLT1, IL6ST, MTERF4, TXN2, GPR108, ZNF888, MARS1, CENPN, DDX11, ANKRD13C, SFXN4, ING5, POLD3, FADD, WDR75, CNBP, MICAL3, CRTC3, ATP2A3, ZNF559, ACSL3, ERI2, OSGEP, CDKN2C, GUF1, TMCO4, GRK2, SMAP1, DOP1A, SMIM10L1, ZNG1A, IL4I1, ELMO1, ADGRE5, RPUSD4, GOLT1B, CCT5, ABL1, CDC123, TNFAIP8, SEC14L1, NBPF9, XRCC4, PPP4R3A, RPS16, AMACR, SURF6, MED10, KLHDC4, DYNC1I2, ILRUN, CDC37, ABCF2, REPIN1, TRAF1, GGACT, INTS10, HGS, AIMP2, ZBTB49, TIGAR, ATP6V0B, NMRAL1, RPS27L, GALNT14, TMEM68, NDUFAF8, UBE2Z, TRMT10A, PPIP5K2, RPS6KB1, CCT2, MTMR12, NDUFA6, RAD51D, RACK1, IVD, FCRLA, CCDC125, KCTD20, CHST11, ZNG1F, TEFM, SMIM19, TPRKB, SH2B2, POLR2E, MTFP1, PDPR, FOXN3, MMS19, BCL2L11, SLC39A8, MRPS10, SACM1L, STARD4, INTS8, WARS1, PARP9, ERAP1, TAF8, FBXO7, C2CD3, SEC23IP, NOMO3, PTPN22, MRPS18C, SPRYD3, SEC22B, BCL2A1, HSD17B12, IRF5, H2AZ2, HJURP, RABGGTB, USP14, ATXN3, SOCS1, SMG7, UGP2, ZNF506, SHCBP1, PLXNB2, RNGTT, CCDC57, TAMM41, ZNF92, RIGI, POGK, SOD2, A4GALT, SLC25A26, ARHGEF1, CACTIN, KANK2, OCIAD2, VPS50, PLA2G4C, COX16, EPDR1, COMMD2, ATP6V1G1, LOC102723996, ATP10D, CEP57, WDR36, CIB1, MLEC, UCHL3, HNRNPK, VAMP1, ERCC4, PIGF, PPIG, PARP11, HMSD, ESCO2, ADI1, CCDC88A, RHOT1, MRPL30, ZNF107, KIAA0753, JOSD1, KLHL18, B4GALT4, CD48, ITPR3, TLR1, FCRL5, SPDL1, TRAPPC2L, ANAPC10, EIF4B, LGALS8, RHOT2, STEAP3, FANCL, RPL18, NCBP1, NDUFAF7, COMMD3, TM2D2, G3BP1, SPRYD4, DEPDC1, ZBTB1, CANT1, CDH17, HFE, DPP7, RABGGTA, PPIE, AMZ2, EXOSC3, JAK2, EMG1, TLR10, IGHMBP2, BTN3A2, DENND3, NFKB1, ERO1A, TM9SF3, SETDB2, GSDME, GCH1, GPANK1, CLTC, SNIP1, ZNF223, APBB2, POFUT3, TFG, TCTN3, ZNF468, COX5A, SLC35E2B, PPAT, RNF19A, CREB3L2, SFMBT2, RSU1, SRP54, RAB1B, RNF11, KHNYN, IFI27L1, CCDC82, CD59, AKT1S1, SNAPC5, MRPL52, DDX54, ZNF419, PIP5K1A, MAP3K8, CSTPP1, ZNF85, PGBD1, RBBP5, TMEM129, NOM1, MADD, ABCF1, GDE1, FANCA, RIMKLB, GOLIM4, UBR7, TMEM120B, ERCC6L2, ZNG1E, ZNF283, AURKAIP1, FKBP7, MRPL4, ZNF232, CTSH, DNAJA1, ELP2, C21orf91, MRPL35, POM121, GINS2, MYO19, EPSTI1, CSTF3, SFXN2, TDG, BANF1, AEN, MPI, NOP16, UBE2D3, IPO8, ARHGAP26, SEC24D, SLC36A4, RPL13, CD164, HMMR, ASAH1, EIF5, NBEAL2, THEMIS2, CCDC127, CARMIL1, PDHX, TTK, SIRAL2, NAB1, CHDH, SPC25, ANKRD10, FDX1, NCAPG2, SLC15A4, CENPU, MED22, TMOD3, ACO2, MSL1, CDK14, CDK5RAP1, QSOX1, HAPLN3, PPP1CB, ENTPD6, ATF7IP2, TNIP1, POLR2B, IRF4, GTPBP4, ZNF638, TBCEL, HLA-A, ARMC6, APOL1, TEPSIN, TTLL12, POLR3G, ADA2, RAB14, TTC12, PGM2, NCAPH2, ZNF155, C6orf89, MAN2B2, SEPTIN10, LMF2, GOSR2, NCOA2, CDC16, MYO5A, HEATR3, NSUN2, MRPL37, DYNC2I2, POLR1B, MARCHF7, CFAP410, ARL5A, FAM111B, PEX6, ELMOD2, MBD1, LYPLA1, PLCG2, ISG20, NMD3, COPB1, NECAP2, PPP2R5A, C1GALT1, SLC35B3, MGLL, SH3TC1, PYCR2, SMC4, MRPS34, NAA35, CHTF18, SPG7, TBC1D17, PTCD1, IKZF5, RPF2, SNX20, GNPTAB, YWHAZ, GOLGB1, NCALD, PRPF18, POLR3F, TNFRSF10B, TPCN2, TMBIM4, GGPS1, MX2, SS18, SIDT2, USP45, UROS, CLSPN, NUMB, MMAB, DDB2, ARL6IP4, CDKN1A, NDC80, TIMM10, NMRK1, PCMTD1, TIPRL, ATF5, ATG16L1, DGLUCY, HMBS, DCTD, KRABD5, TIMCC, IFI44L, PNPO, TEX9, SMIM8, USP36, SEPSECS, CCT3, PRDX6, BLOC1S2, CTBS, HACL2, ITGB2, HELQ, SUN1, YIPF5, UMPS, NSD3, SKA1, RAB35, DOT1L, SDCCAG8, HLA-DPA1, ELF1, FBXL5, RSPRY1, NT5C3A, PRIM2, SOAT1, RNF187, ZDHHC6, EBAG9, TAPBPL, LGALS9, CPNE1, NFYC, SYT11, ZSCAN12, ST8SIA4, ICAM1, FAN1, RRP7A, FDFT1, NAPG, BMPR2, TRMT1L, MSC, ZNF614, TNKS2, SMARCC1, WDR18, OSBPL3, BRD9
Column: mmc8.xlsx-DataS7b-Unnamed_1

Paper: PMC11602592 (part 3 of 4)
